Paper: PMC12660448
Source: Rummagene, which extracts columns of genes from supplementary tables. Genes are given as human symbols even where the study used another organism, and not in the table's order.

Column: 441_2019_Article_3081.nxml-Table_1-Gene_name
Genes (10): GAPDH, IL6, MMP8, IL2, MMP13, IL1B, MMP1, TIMP1, MMP2, MMP9
